Source: Rummagene, which extracts columns of genes from supplementary tables. Genes are given as human symbols even where the study used another organism, and not in the table's order.

Genes (39): ARRDC4 BLCAP CCND3 CDC50A CHPF2 CLDN1 DHRS7 DIO2 DNAI3 DNAI4 ELMOD1 FAM234B FILIP1L GPR155 H2AJ JCAD KIAA1671 LDAF1 LRP10 NCSTN PAM PDLIM1 PLOD1 POFUT2 PTCHD4 RND3 SAMD9L SARAF SLC16A14 SLC9A7 SLCO2B1 SMCO3 SRPX SRPX2 STAT1 TAP1 TMEM59 TNFRSF10C TNFSF13B
Column: pone.0273182.s003.xlsx-Sheet1-Casella_UP
Caption: genes upregulated in senescence from [40, 41] to assess enrichment of senescence- associated genes (**S1 Table**)  List of senescence gene signatures and gene sets of genes unregulated in senescence used to assess the senescence state through RNA sequencing.(XLSX)  Click here for additional data file

Genes (41): APOL1 APOL3 ATF3 BATF2 BIRC3 C3 CD163L1 CD82 CLDN1 COL17A1 CTSS CXCL2 CYP1A1 DUSP6 GBP4 GCA GMPR GNG11 HERC5 ICAM1 IDO1 IFI27 IFI30 IL1A IL1B IL1RN IL32 ISG20 LCP1 LGALS9 MLKL MMP12 MYD88 OASL PLAU PMAIP1 RSPO3 RTP4 TNFAIP3 TNFAIP6 TNFRSF18
Column: pone.0273182.s003.xlsx-Sheet1-PURCELL_SENESCENCE_UP

Genes (32): ACADVL ADPGK ATOSB B4GALT7 BCL2L2 CCND1 CHMP5 DDA1 DGKA DYNLT3 GBE1 GDNF KLC1 MT-CYB NOL3 P4HA2 PDLIM4 PLK3 PLXNA3 POFUT2 RAI14 SCOC SLC10A3 SLC16A3 SUSD6 TAF13 TMEM87B TOLLIP TSPAN13 UFM1 ZBTB7A ZNHIT1
Column: pone.0273182.s003.xlsx-Sheet1-HERNANDEZ_SENESCENCE_UP

Genes (28): AXL CCL2 CCL20 CCL5 CSF2 CXCL1 CXCL5 CXCL8 FGF2 FGF7 ICAM1 IGFBP2 IGFBP4 IGFBP6 IGFBP7 IL11 IL1A IL1B IL6 LEP MMP1 MMP10 MMP3 PGF PLAUR TIMP2 TNFRSF10C VEGFA
Column: pone.0273182.s003.xlsx-Sheet1-HERNANDEZ_SASP

Genes (77): ALDH1A3 AOPEP CCN2 CCND1 CD44 CDKN1A CDKN1C CDKN2A CDKN2B CDKN2D CITED2 CLTB COL1A2 CREG1 CRYAB CXCL14 CYP1B1 EIF2S2 ESM1 F3 FILIP1L FN1 GSN GUK1 HBS1L HPS5 HSPA2 HTATIP2 IFI16 IFNG IGFBP1 IGFBP2 IGFBP3 IGFBP4 IGFBP5 IGFBP6 IGFBP7 IGSF3 ING1 IRF5 IRF7 ISG15 MAP1LC3B MAP2K3 MDM2 MMP1 NDN NME2 NRG1 OPTN PEA15 RAB13 RAB31 RAB5B RABGGTA RAC1 RBL2 RGL2 RHOB RRAS S100A11 SERPINB2 SERPINE1 SMPD1 SMURF2 SOD1 SPARC STAT1 TES TFAP2A TGFB1I1 THBS1 TNFAIP2 TNFAIP3 TP53 TSPYL5 VIM
Column: pone.0273182.s003.xlsx-Sheet1-FRIDMAN_SENESCENCE_UP

Paper: PMC9447877
